Paper: PMC9218854
Gene lists read by software from the paper's tables and supplementary files (Rummagene). Names were converted to human gene symbols, whatever the organism studied; row order is not kept.

Column: fvets-09-891492.nxml--Unnamed_0
Caption: Nine animals, seven dogs and two cats (D1-7, C1-2; **Table 1**)  Signalement, history and final diagnosis of the nine animals with sclerosing encapsulating peritonitisD1D2D3D4D5D6D7C1C2
Genes (5): DIO3, ACKR2, C2, MAB21L3, DIO2
